Paper: PMC10526192
Gene lists read by software from the paper's tables and supplementary files (Rummagene). Names were converted to human gene symbols, whatever the organism studied; row order is not kept.

Column: cancers-15-04521.nxml--Mutation
Caption: to the advent of next-generation sequencing (NGS), numerous additional somatic mutations have been identified (**Table 2**)  Most common mutations in WHO grade I meningiomasNF2TRAF 7AKT1POLR2ASMARCB1KLF4SMOPIK3CAUnknown (20% of cases)
Genes (7): AKT1 KLF4 NF2 PIK3CA POLR2A SMARCB1 SMO
